Paper: PMC10630350
Gene lists read by software from the paper's tables and supplementary files (Rummagene). Names were converted to human gene symbols, whatever the organism studied; row order is not kept.

Column: 41419_2023_6162_MOESM8_ESM.docx-0-Gene
Caption: and reliable differentiation between the groups, with the detailed parameters showed in Supplementary Table **1**  Supplementary Table 1
Genes (6): GAPDH, GSDMD, IL18, LDLR, NLRP3, PCSK9
